Gene lists read by software from the paper's tables and supplementary files (Rummagene). Names were converted to human gene symbols, whatever the organism studied; row order is not kept.

Genes (24): ACTA2 APLP2 C6orf132 CALY CCDC18 CTSF DHRS3 DSEL EGR1 HPRT1 IGF2BP1 IGFBP3 JDP2 MXI1 MYLK MYORG NNMT OCRL OSCAR RECK SNX29 SPATA20 TMSB15A ZNF28
Column: v1.xml-Table_1-Gene_symbol

Paper: PMC4206182
